Gene lists read by software from the paper's tables and supplementary files (Rummagene). Names were converted to human gene symbols, whatever the organism studied; row order is not kept.

Genes (10): ASPM, CDKN1A, DDIT4, DNAJB1, DUSP1, EGR1, HSPA1B, PMEPA1, SESN2, TOP2A
Column: 12906_2024_Article_4525.nxml-Table_1-Gene_Name

Genes (2065): A1BG, AAMDC, ABCB10, ABCC4, ABCD3, ABCE1, ABHD14A, ABHD4, ABLIM2, ABTB1, ACADS, ACAP1, ACAP2, ACHE, ACKR3, ACTC1, ADAM22, ADAMTS12, ADAMTS15, ADAMTS6, ADAMTS9, ADAMTSL2, ADAP1, ADD3, ADGRA3, ADGRF1, ADGRF5, ADGRG1, ADIRF, ADM, ADM2, ADRA1B, ADRB2, ADSS1, AFDN, AGAP4, AGAP5, AGAP6, AGAP9, AGGF1, AGPAT5, AGTPBP1, AGTRAP, AHCTF1, AIP, AK1, AKAP11, AKAP19, AKAP5, AKAP7, AKAP9, AKR1A1, AKR1C1, AKR1C2, ALCAM, ALDH3B1, ALDOC, ALG10, ALKBH7, ALKBH8, ALMS1, ALOXE3, ALPP, AMD1, AMDHD2, AMER1, AMIGO2, AMMECR1, ANAPC1, ANAPC11, ANAPC4, ANG, ANGPT1, ANGPTL4, ANKRD18A, ANKRD18B, ANKRD26, ANKRD44, ANLN, ANO9, ANP32E, ANXA9, AOX1, AP4E1, AP5Z1, APBA3, APC, API5, APOBEC3G, APOC1, APOE, APPL1, AQP1, AQP3, AQR, ARB2A, ARFGEF1, ARFGEF2, ARHGAP11A, ARHGAP11B, ARHGAP12, ARHGAP18, ARHGAP19, ARHGAP29, ARHGAP30, ARID3C, ARL13B, ARL15, ARL2, ARL4D, ARL6, ARL8A, ARMCX4, ARMH1, ARRDC3, ARVCF, ASCC3, ASPM, ASS1, ATAD2, ATAD5, ATF3, ATF4, ATG2B, ATG4C, ATL2, ATM, ATP11C, ATP13A3, ATP5ME, ATP5MF-PTCD1, ATP6V0B, ATP6V1F, ATP8B1, ATR, ATRAID, ATRX, AVPI1, B3GALNT1, B3GALNT2, B3GALT4, B3GALT5, B3GNT8, B4GALT6, BAD, BAG3, BAIAP2, BAIAP2L2, BAIAP3, BAMBI, BARD1, BATF, BBC3, BBS10, BCAM, BCL2, BCLAF1, BDP1, BEST1, BEX2, BEX5, BHLHA15, BHLHE40, BIRC3, BIRC6, BLK, BLM, BLOC1S1, BLTP1, BLVRB, BMF, BMI1, BMP2, BMPER, BNIPL, BOLA2B, BORA, BPNT2, BPTF, BRCA1, BRCA2, BRCC3, BRD10, BRD8, BRI3, BRI3BP, BRIP1, BRMS1L, BRSK2, BRWD3, BSCL2, BTAF1, BTRC, BUB1, BUB1B, C11orf86, C11orf96, C12orf57, C16orf95, C17orf107, C17orf113, C18orf54, C19orf33, C1GALT1, C1QL1, C1QL4, C1QTNF3, C1QTNF5, C1orf122, C2, C20orf144, C2CD2, C2CD5, C3orf62, C4B, C4orf36, C6orf163, C7orf57, C8orf48, C8orf82, CA11, CACFD1, CACNA1G, CACNA2D1, CACNB3, CACNG6, CALHM3, CAMK2A, CAMK4, CAND1, CARD19, CARNMT1, CARNS1, CASD1, CASK, CASP3, CASP8AP2, CASTOR1, CATSPER1, CAVIN2, CBLC, CBX2, CBX5, CCAR1, CCDC112, CCDC134, CCDC138, CCDC14, CCDC146, CCDC15, CCDC150, CCDC167, CCDC18, CCDC200, CCDC24, CCDC39, CCDC66, CCDC77, CCDC88A, CCDC9, CCIN, CCL26, CCL3, CCL3L3, CCL5, CCN5, CCNA2, CCNE2, CCNF, CCP110, CCR10, CCRL2, CCSAP, CD151, CD226, CD274, CD2AP, CD63, CD7, CDC14B, CDC25A, CDC27, CDC40, CDC42BPA, CDC42EP5, CDC50A, CDC7, CDCA2, CDH2, CDH5, CDK14, CDK15, CDK18, CDK5R2, CDK6, CDKN1A, CDKN1C, CEBPB, CEMIP2, CENPC, CENPE, CENPF, CENPI, CENPQ, CEP126, CEP135, CEP152, CEP162, CEP170, CEP192, CEP290, CEP295, CEP43, CEP55, CEP57L1, CEP78, CEP97, CERS4, CES1, CFAP44, CFAP69, CFD, CFH, CFP, CGB2, CGB5, CGB7, CGB8, CH25H, CHAC1, CHCHD1, CHCHD5, CHD1, CHD9, CHIC1, CHM, CHML, CHMP1B, CHRNE, CHUK, CIAO2B, CIART, CIB1, CIITA, CILK1, CIMAP1B, CIP2A, CISH, CKAP2, CKAP2L, CKAP5, CKMT1A, CLASP2, CLCC1, CLCF1, CLCN5, CLDN14, CLDN3, CLDN4, CLDN7, CLDND2, CLIC3, CLIP2, CLN3, CLOCK, CLPSL2, CLSPN, CMTM4, CNFN, CNKSR2, CNOT6, CNPPD1, CNPY2, CNTF, CNTN1, CNTRL, COBLL1, COL12A1, COL1A1, COL8A2, COL9A2, COMTD1, CORO1A, CORO1B, CORO6, COX14, COX5B, COX6A1, COX7A2, CPAP, CPD, CPED1, CPLANE1, CPNE5, CPS1, CPSF2, CPZ, CRACR2B, CRAT, CRB3, CRCT1, CREB1, CRIP2, CROT, CRPPA, CRYAB, CRYBG3, CSE1L, CSF1R, CSF2, CSF3, CSGALNACT1, CSNK2A3, CSPP1, CSRNP1, CST1, CST2, CST4, CST6, CSTB, CT83, CTDSPL2, CTSD, CUL5, CUZD1, CXCL1, CXCL5, CYBA, CYP11A1, CYSRT1, CYSTM1, DACT3, DBF4, DBR1, DBT, DCLRE1A, DCLRE1C, DCUN1D3, DCXR, DDHD1, DDIAS, DDIT3, DDIT4, DDIT4L, DDX18, DDX21, DDX3X, DDX46, DECR2, DEDD2, DEGS2, DEK, DENND11, DENND1B, DENND6B, DEPDC1, DEPDC1B, DEPDC7, DEPP1, DGCR6L, DGKH, DHDH, DHFR2, DHRS12, DHRS3, DHX57, DHX58, DHX9, DIAPH3, DICER1, DIPK1A, DIS3, DKK3, DLG1, DLGAP5, DLL4, DMXL2, DNA2, DNAAF4, DNAJB1, DNAJB14, DNAJB2, DNAJB4, DNAJB5, DNAJC10, DNAJC13, DNAJC30, DNAJC4, DNAL4, DNLZ, DNPH1, DOP1A, DPM3, DPP7, DPP8, DPY19L3, DPY19L4, DRAP1, DRC3, DSCC1, DST, DTWD2, DUSP1, DUSP10, DUSP13B, DUSP15, DUSP2, DUSP23, DUSP5, DUSP9, DYNC2H1, DYRK1B, E2F7, E2F8, ECI1, ECSCR, ECSIT, ECT2, EDEM3, EDF1, EEA1, EEF1A2, EEIG1, EEIG2, EFNA1, EFNB2, EFNB3, EGF, EGFL7, EGR1, EGR2, EGR3, EGR4, EHF, EID3, EIF4EBP1, EIF4EBP3, EIF5B, ELK4, ELMOD2, ELOB, ELOVL6, ELP1, EME1, EML5, EMP3, EMSY, ENC1, ENOX1, ENOX2, ENPP1, ENPP2, ENTPD1, ENTPD8, EPHB6, EPHX1, EPPK1, ERCC6L, ERCC6L2, EREG, ERFL, ERI2, ESCO2, ESPN, ETAA1, ETHE1, ETNK1, EVI5, EXD3, EXO1, EXOC5, EXTL2, EZH2, F12, FAM111A, FAM111B, FAM131A, FAM131C, FAM133A, FAM135A, FAM13B, FAM161A, FAM167B, FAM174B, FAM174C, FAM184A, FAM199X, FAM217B, FAM241B, FAM24B, FAM25A, FAM43A, FAM78B, FAM89B, FAM91A1, FAN1, FANCB, FANCD2, FANCI, FANCM, FAR1, FARSB, FASTKD3, FASTKD5, FAT3, FAU, FBLN2, FBXL16, FBXL17, FBXO10, FBXO2, FBXO32, FBXO33, FBXO43, FBXO45, FBXO48, FBXO5, FBXO6, FBXO9, FBXW7, FCGRT, FCRLB, FDX2, FER, FERMT3, FEZF1, FHL2, FIBCD1, FIGN, FIGNL1, FILIP1, FIS1, FKBP14, FKBP8, FKTN, FLG, FLT3LG, FMC1, FMOD, FN3K, FNDC4, FOLR1, FOLR3, FOS, FOSB, FOXA3, FOXD3, FOXD4L1, FOXO6, FOXS1, FRMD4B, FRY, FRYL, FSCN2, FSIP2, FSTL3, FTH1, FTL, FUT1, FUT5, FUZ, FZD8, G2E3, GAB2, GABARAP, GABARAPL1, GADD45A, GADD45B, GADD45G, GALK1, GALNT1, GALNT13, GALNT7, GALNT9, GAMT, GARIN5A, GAS2L3, GASK1B, GBGT1, GCAT, GCHFR, GCNT1, GDAP1, GDF15, GEM, GEN1, GGT1, GGT5, GJD3, GK5, GLCE, GLMN, GLMP, GMCL1, GMFG, GOLGA6L4, GOLGA7B, GOLGA8A, GOLGA8H, GOLGA8O, GOLIM4, GOPC, GPAM, GPATCH11, GPC1, GPR132, GPR135, GPR137C, GPR143, GPR146, GPR15, GPR155, GPR162, GPR17, GPR65, GPR75, GPR83, GPRASP1, GPRC5C, GPRIN2, GPSM2, GPSM3, GPX1, GPX4, GPX7, GREB1, GRHL3, GRK3, GSN, GSTCD, GSTT2, GTF2A1, GUK1, GXYLT1, GYPC, H1-10, H1-2, H1-4, H2AC6, H2AJ, H2BC11, H2BC18, H2BC21, H2BC5, H3C10, H3C14, H3C15, H4C14, H4C8, HACE1, HAGH, HAGHL, HAS2, HAT1, HAUS3, HAUS6, HBA1, HBE1, HBG2, HCFC1R1, HDAC5, HDDC3, HEATR1, HECTD1, HELLS, HERC1, HERC4, HERPUD1, HES1, HES4, HES6, HID1, HIVEP1, HJURP, HLTF, HMGCL, HMMR, HMOX1, HNRNPH1, HNRNPUL2, HOMER3, HOOK1, HOXA13, HPD, HS2ST1, HSD17B14, HSD17B2, HSD17B8, HSD3B7, HSPA1A, HSPA1B, HSPA1L, HSPA6, HSPB1, HSPB8, HSPH1, HTATSF1, HTR1D, HTRA3, HYCC1, IARS2, IBTK, ICE1, ID2, ID3, ID4, IER5L, IFFO1, IFI27, IFI27L1, IFI27L2, IFI6, IFITM1, IFITM10, IFT54, IFT56, IFT70B, IFT80, IFT88, IGFBP6, IGFBP7, IGIP, IKZF2, IL11RA, IL1A, IL1RAPL2, IL21R, IL23A, IL24, IL2RG, IL31RA, IL32, IL34, IL4I1, IL6, IL6ST, ILDR2, INHBA, INO80B, INSIG1, INTS2, INTS7, INTS8, INTU, IPMK, IPO11, IPO8, IRAK3, IREB2, IRF5, IRF6, IRF7, IRS1, ISG15, ISG20, ISLR2, ITGA6, ITGA7, ITGAV, ITGB1, ITGB4, ITIH4, ITPKC, ITPR2, ITPRIP, JAK2, JAK3, JDP2, JMJD7, JOSD2, JUNB, KANK3, KANTR, KATNAL1, KBTBD6, KCNA7, KCNJ14, KCNK15, KCNK2, KCNQ4, KCTD11, KCTD12, KCTD3, KCTD4, KDM4D, KDM6B, KHDC4, KIAA0408, KIAA1614, KIF11, KIF14, KIF15, KIF18A, KIF20A, KIF20B, KIF23, KIF2A, KIF3A, KIF4A, KIF5B, KISS1, KLC3, KLF10, KLF17, KLF4, KLHDC9, KLHL21, KLHL25, KLHL26, KLHL8, KNDC1, KNL1, KNTC1, KPNA2, KRT17, KRT33B, KRT34, KRT7, KRT86, KYNU, LAGE3, LAMTOR2, LAMTOR4, LARP4, LBH, LBR, LCMT2, LCN10, LCN2, LCOR, LCTL, LDAF1, LDHD, LDLR, LENG1, LENG9, LGALS1, LGALS3, LGR4, LHB, LHX4, LIF, LIFR, LIG4, LIMS2, LIMS4, LIN7B, LIN9, LIPG, LLGL2, LMAN1, LMBRD2, LMLN, LMNB1, LMNTD2, LNPEP, LNPK, LOC102723996, LOC102724428, LPAR5, LPGAT1, LRG1, LRP6, LRPPRC, LRRC23, LRRC34, LRRC40, LRRC56, LRRC58, LRRC73, LRRC75B, LRRCC1, LSM7, LSR, LTB, LTB4R, LTF, LTK, LTN1, LTV1, LUC7L3, LURAP1L, LY96, LYL1, LYPD5, LYPD6, MACROD1, MAFK, MAGED4B, MAGIX, MALT1, MAMSTR, MAN1A2, MAN2A1, MANEA, MAP10, MAP1LC3A, MAP3K20, MAP9, MAPK11, MAPK15, MAPK3, MARCHF1, MARS2, MASP2, MASTL, MAT2A, MBNL1, MBNL3, MBTD1, MCM10, MCM6, MCM8, MCRIP2, MDK, MDN1, MDP1, MECOM, MED23, MEIS3, MELK, METRN, METRNL, METTL26, METTL27, MFAP2, MFAP3L, MGAM, MGAT4A, MGST3, MIB1, MIB2, MICOS13, MICU3, MIEN1, MIF, MIGA1, MINAR1, MINDY2, MIS18BP1, MISP, MITF, MKI67, MKLN1, MLXIPL, MMAB, MMP11, MMP17, MMS22L, MNS1, MOB1B, MOB3B, MPG, MPHOSPH9, MPV17L, MRE11, MRNIP, MRPL14, MRPL21, MRPL41, MRPL53, MRPL54, MRPL57, MRPS18A, MRPS24, MRTFB, MSANTD2, MSH2, MSH6, MSS51, MT1E, MT1F, MT1X, MT2A, MTBP, MTDH, MTERF1, MTERF2, MTF2, MTLN, MTMR6, MTMR7, MTNAP1, MTX3, MUC12, MUC5AC, MUC6, MVD, MXD1, MYB, MYBL1, MYCBP2, MYCL, MYH10, MYL6B, MYO15B, MYO1B, MYO1F, MYO1G, MYO5A, MYO9A, MZT2B, N4BP3, NAA15, NAA25, NAA38, NAB1, NAB2, NAIP, NANOS1, NANP, NASP, NATD1, NBPF10, NBPF19, NBPF20, NCAPG, NCAPG2, NCBP1, NCEH1, NCF1, NCF2, NCKAP1, NDC1, NDC80, NDUFA11, NDUFA13, NDUFA3, NDUFA7, NDUFB11, NDUFB2, NDUFB7, NDUFS7, NECTIN4, NEDD1, NEDD4, NEIL3, NEK2, NEK4, NEK7, NEMF, NEU1, NEURL1, NEURL2, NEURL3, NEXN, NF1, NFIB, NFKBIL1, NFKBIZ, NFYA, NGF, NGFR, NHLRC2, NIN, NINJ1, NIPAL1, NKTR, NKX2-5, NLRP10, NLRP3, NME3, NOC3L, NOCT, NOL11, NOP10, NOP53, NOTCH2NLA, NOTCH2NLB, NOTCH2NLR, NOXA1, NOXO1, NPAS1, NPC2, NPIPA2, NPIPA5, NPIPB11, NPIPB12, NPIPB13, NPIPB4, NPIPB5, NPM2, NPR1, NR1D1, NR1H2, NR2C2, NR2F2, NR4A1, NR4A2, NR4A3, NR6A1, NRCAM, NRG4, NRIP1, NRK, NSD1, NSD3, NUBP2, NUDCD1, NUDT14, NUDT18, NUDT22, NUDT8, NUF2, NUP107, NUP160, NUP205, NUP35, NUP50, NUP54, NUP58, NUPR1, NUSAP1, NXPE3, NXPH4, NYAP1, OASL, ODF2L, OGDHL, OGFRL1, OGT, OLAH, OLFM2, ONECUT2, OPLAH, OPN1MW2, OR10A6, OR2A7, ORC2, OSBPL8, OSGIN1, OSR1, OST4, OTUD4, OXCT1, OXLD1, P2RX4, PAGE5, PALS1, PAM16, PAN3, PANK1, PANK3, PARD6A, PARD6G, PARPBP, PAXBP1, PBK, PBRM1, PC, PCDH1, PCDH18, PCDHGA12, PCDHGA2, PCM1, PCNX1, PCSK9, PDE10A, PDE3B, PDE4B, PDE6B, PDE7A, PDE7B, PDGFB, PDLIM4, PDS5A, PDSS1, PDZD2, PDZD7, PDZD8, PELI2, PELI3, PET100, PEX16, PEX39, PGAP1, PGF, PGLS, PHF14, PHF20L1, PHF6, PHIP, PHLDB2, PHLDB3, PHLPP2, PHPT1, PHYHIP, PI16, PIERCE1, PIF1, PIGK, PIK3C2A, PIK3CG, PIK3IP1, PIK3R1, PIK3R4, PIKFYVE, PIM1, PINLYP, PIP5KL1, PIWIL2, PKD2, PKN2, PKNOX2, PKP4, PLA2G4C, PLAAT4, PLCD1, PLCH1, PLCL2, PLEKHA4, PLEKHA8, PLEKHB1, PLEKHF1, PLGLB2, PLK3, PLK4, PLLP, PLOD2, PLP1, PLS1, PM20D2, PMEL, PMEPA1, PMF1-BGLAP, PMM1, PMS1, PNISR, PNN, PNPT1, POC1B-GALNT4, PODNL1, POGLUT3, POLA1, POLD3, POLD4, POLE4, POLQ, POLR1E, POLR1H, POLR2I, POLR2J, POLR3B, POLR3G, POP1, POR, POU2F2, PPARD, PPAT, PPDPF, PPFIA3, PPIP5K2, PPM1H, PPM1J, PPM1K, PPP1R12B, PPP1R15A, PPP2R3A, PPP4R2, PPP4R3A, PPP4R4, PPP6R3, PPWD1, PRDM5, PRDX5, PRICKLE1, PRKAA1, PRKAA2, PRKAR2B, PRKCI, PRKD2, PRKD3, PRKDC, PRKX, PROX2, PRP4K, PRR14L, PRR22, PRR36, PRSS3, PRSS53, PRSS8, PSENEN, PSG11, PSG3, PSG4, PSG5, PSG6, PSG7, PSG8, PSG9, PSMB10, PSMB9, PTCD3, PTCH1, PTER, PTGIR, PTHLH, PTMS, PTP4A3, PTPN11, PTPN13, PTPN4, PTPN6, PTPRB, PTPRH, PTRHD1, PUM2, PUS7, PUS7L, PXDC1, PYCARD, PYGO1, QPRT, QSER1, RAB11FIP2, RAB11FIP4, RAB27B, RAB33A, RAB37, RAB39A, RAB40A, RABAC1, RAC3, RACGAP1, RAD18, RAD51AP1, RAD54B, RADIL, RALGAPA2, RALGPS2, RANBP2, RANBP6, RAPGEF6, RARA, RARB, RASA1, RASA2, RASA4, RASGEF1A, RASGEF1B, RASIP1, RAVER2, RBBP6, RBBP8, RBL1, RBM26, RBM41, RBM5, RBMS2, RC3H2, REEP6, REL, RELB, RELT, REX1BD, RFC1, RFPL4A, RFPL4AL1, RFX3, RFXAP, RGCC, RGS14, RGS16, RGS17, RGS3, RGS9, RHBDD2, RHOB, RHOD, RHOF, RHOU, RIC1, RICTOR, RIF1, RILP, RIMS2, RIMS3, RIN2, RING1, RINL, RMI1, RND1, RNF144B, RNF150, RNF180, RNF181, RNF215, RNF223, RNF5, RNGTT, RNPC3, ROCK1, ROCK2, ROM1, ROMO1, ROR1, RORC, RPAP2, RPGRIP1L, RPL13, RPL13A, RPL18, RPL18A, RPL27, RPL29, RPL35, RPL37, RPL37A, RPL39L, RPL3L, RPLP1, RPLP2, RPP21, RPP25L, RPS10, RPS11, RPS14, RPS15, RPS16, RPS19, RPS21, RPS27, RPS28, RPS29, RPS5, RPS6KA6, RPS6KC1, RPS9, RRAD, RRAS, RRM1, RRM2, RRS1, RSBN1, RSBN1L, RSKR, RTBDN, RTL3, RTN4R, RTTN, RUMY1, RUMY2, RUMY3, RYK, S100A13, S100A2, S100A3, S100A4, S100A5, S100A6, S100P, S1PR4, SAA2-SAA4, SACK1G, SACM1L, SACS, SAMD11, SAMD12, SAMSN1, SASS6, SAT1, SAT2, SAXO3, SAXO6, SBF2, SBK3, SBNO1, SCAI, SCAND1, SCML2, SCN1B, SCYL2, SDCBP2, SDHAF4, SDSL, SECTM1, SEL1L, SELENOH, SELENOM, SELENOW, SEMA3C, SEMA3E, SENP7, SERF2, SERPINB9, SERPINH1, SERTAD1, SERTAD4, SESN2, SFT2D3, SGO2, SH2D2A, SH3TC1, SHC2, SHC3, SHCBP1, SHISA4, SHLD1, SHLD2, SHPRH, SHQ1, SIK1, SKA3, SKIC3, SKP2, SLAMF8, SLC10A7, SLC16A13, SLC16A14, SLC16A5, SLC16A7, SLC18B1, SLC19A1, SLC1A7, SLC25A12, SLC25A24, SLC25A45, SLC26A7, SLC27A5, SLC2A14, SLC2A4, SLC2A8, SLC30A3, SLC35B4, SLC39A10, SLC39A4, SLC3A2, SLC43A2, SLC45A1, SLC49A3, SLC4A4, SLC4A7, SLC66A1, SLC67A1, SLC6A12, SLC6A9, SLC7A2, SLF1, SLF2, SLFN12, SLFNL1, SLIT2, SLTM, SMAD6, SMAD7, SMARCA5, SMC2, SMC4, SMC5, SMC6, SMCHD1, SMDT1, SMG1, SMIM1, SMIM10L2A, SMIM10L2B, SMIM29, SMOX, SMURF2, SNAI1, SNCAIP, SNCG, SNTA1, SNX13, SOCS1, SOCS4, SOHLH2, SOS1, SOWAHB, SOX9, SP3, SP4, SPACDR, SPAG4, SPAG5, SPANXA1, SPANXA2, SPATA13, SPATA25, SPATA2L, SPDYE5, SPHK1, SPIN4, SPINDOC, SPINK1, SPINK4, SPINT2, SPNS2, SPON2, SPRED1, SPRN, SPRTN, SPSB1, SPSB2, SPSB3, SPTLC3, SQSTM1, SREK1, SRRM3, SRSF10, SRSF11, SRXN1, SSC4D, SSR4, SSX2IP, ST18, ST6GALNAC2, ST8SIA6, STAG1, STARD10, STIL, STING1, STK33, STRN, STT3B, STXBP4, STXBP5, SUCO, SULT1A4, SULT1B1, SUN3, SUPT16H, SUSD2, SUV39H2, SUZ12, SYCE1L, SYCP2, SYCP2L, SYDE2, SYN3, SYNCRIP, SYNE2, SYNGR3, TAF2, TAF5, TAGLN3, TAOK1, TARBP1, TAS2R4, TASOR, TASOR2, TBC1D10A, TBC1D12, TBC1D17, TBC1D32, TBC1D4, TBCEL, TBCK, TBL1XR1, TCEA2, TDG, TEN1, TENT5B, TET2, TEX19, TEX9, TFAM, TFEB, TFF1, TFF2, TFRC, TGFB1, TGIF1, TGIF2-RAB5IF, THAP12, THOC1, THOC2, THUMPD1, TIA1, TICRR, TIE1, TIMM17B, TIMM23B, TIMP1, TINAGL1, TJP3, TKFC, TLCD4, TLR6, TM4SF1, TM4SF19, TM7SF2, TMC8, TMEFF1, TMEM125, TMEM131L, TMEM134, TMEM141, TMEM150A, TMEM163, TMEM168, TMEM170B, TMEM181, TMEM205, TMEM208, TMEM212, TMEM219, TMEM223, TMEM225B, TMEM255B, TMEM256, TMEM258, TMEM265, TMEM42, TMEM53, TMEM54, TMEM59L, TMEM74, TMEM81, TMEM86A, TMIE, TMPO, TMPRSS2, TMTC3, TMX3, TNFRSF12A, TNFRSF14, TNFRSF18, TNFRSF9, TNFSF12-TNFSF13, TNFSF14, TNFSF15, TNFSF9, TNIP3, TNNC1, TNNT1, TNPO1, TNRC6A, TOM1, TOMM7, TOP2A, TOP2B, TOPBP1, TOPORS, TP53I3, TPGS1, TPP2, TPPP, TPRA1, TPSB2, TPSD1, TRAPPC6A, TRAPPC8, TRDMT1, TREM1, TREX1, TRIB2, TRIB3, TRIM25, TRIM29, TRIM47, TRIM52, TRIM54, TRIM63, TRIML2, TRMT10A, TRMT10C, TRMT112, TRMT13, TRPM4, TRPT1, TRPV3, TSC22D3, TSKU, TSPAN1, TSPAN10, TSPO, TSSK6, TST, TSTD1, TTBK2, TTC13, TTC14, TTF2, TTK, TTLL7, TTN, TTYH2, TUBA3D, TUBAL3, TUBB3, TUBD1, TUBGCP5, TUFT1, TUG1, TULP1, TVP23C-CDRT4, TWF1, TXK, TXNIP, TYMP, U2SURP, UACA, UAP1L1, UBA52, UBA6, UBC, UBL5, UBN2, UBR3, UBR5, UBXN6, UFSP1, UGGT1, UHMK1, UHRF1, ULK1, UPF2, UPF3B, UPP1, UQCC3, UQCR10, UQCR11, UQCRQ, URB2, URI1, USP1, USP13, USP2, USP24, USP34, USP37, USP44, USP45, USP46, UTP14C, UTP20, UTP23, UTRN, UXT, VASN, VCAN, VGF, VIL1, VKORC1, VNN1, VPS13A, VPS13B, VPS13C, VPS13D, VPS37D, VPS4B, VPS50, VPS54, VSTM2L, VWA7, VWF, WAPL, WASHC4, WBP1, WBP2, WDFY3, WDHD1, WDR17, WDR35, WDR36, WDR45, WDR75, WDR76, WDR81, WDR89, WFDC3, WNT9A, WRN, WT1, XBP1, XIRP1, XPO4, XRCC2, XRCC4, XRN1, YIF1A, YIPF2, YPEL2, YPEL3, YTHDC2, ZBED8, ZBED8L, ZBTB1, ZBTB14, ZBTB18, ZBTB38, ZBTB44, ZC3H11A, ZC3H12B, ZC3H12C, ZC3HAV1L, ZDBF2, ZDHHC12, ZDHHC17, ZDHHC21, ZDHHC23, ZFAND2A, ZFC3H1, ZFP14, ZFP36, ZFP36L1, ZFPL1, ZFPM1, ZFYVE1, ZFYVE16, ZG16B, ZGRF1, ZHX1, ZMAT3, ZMYM2, ZMYM4, ZMYND11, ZNF106, ZNF107, ZNF141, ZNF143, ZNF148, ZNF175, ZNF180, ZNF248, ZNF253, ZNF30, ZNF302, ZNF347, ZNF35, ZNF354C, ZNF367, ZNF37A, ZNF385A, ZNF404, ZNF433, ZNF439, ZNF442, ZNF470, ZNF485, ZNF488, ZNF493, ZNF519, ZNF524, ZNF546, ZNF551, ZNF581, ZNF583, ZNF593, ZNF594, ZNF605, ZNF607, ZNF630, ZNF638, ZNF658, ZNF681, ZNF684, ZNF688, ZNF708, ZNF714, ZNF718, ZNF736, ZNF747, ZNF770, ZNF782, ZNF804A, ZNF821, ZNF844, ZNF860, ZNF891, ZP3, ZSWIM4, ZWILCH
Column: 12906_2024_4525_MOESM1_ESM.csv--Gene_id

Paper: PMC11177363 (part 1 of 2)
